Paper: PMC3225811
Source: Rummagene, which extracts columns of genes from supplementary tables. Genes are given as human symbols even where the study used another organism, and not in the table's order.

Column: 1471-2164-8-419-S1.xls-Sheet1-p72_co-expressed_genes_frequency_3_studies_16_and_over
Caption: for p68 yielded a higher volume of hits than for p72 (see Additional file **1**)  Additional file 1p68(DDX5) and p72(DDX17) coexpressed genes. Table of all coexpressed genes of p68 and p72 (individual analyses) with frequency cutoff of 3 multi-array studies  Click here for file
Genes (66): ACTB ARPC3 ATXN2 AUTS2 CDK13 CDV3 CEBPZ CNIH1 CSNK1A1 CTBP1 DDX17 DDX5 DHX9 EDEM1 EIF1AX EIF3M EIF5 ETFA EXOC7 FNBP4 FOXJ3 GDI2 GLO1 GNAS HMGN4 HNRNPH1 HNRNPU IDI1 IGBP1 IPO7 LSM14A LUC7L3 MAP2K3 MBNL1 MRPS6 MTA1 N4BP2L2 PABPC1 PAPOLA PIK3R1 PNISR PNN PRKAR1A PUM2 RAB14 RACK1 RALGAPA1 RORA RPS15A RPS6 SEPTIN2 SF1 SFPQ SLC11A2 SRSF5 ST13 TAB2 TM9SF2 TMED10 TNPO1 TRA2A TTC3 UBE2J1 UBR5 WSB1 XPO1

Column: 1471-2164-8-419-S1.xls-Sheet1-Unnamed_21
Genes (63): ABI2 ALDOA ANKRD17 AP1G2 ARHGEF6 AZIN1 BICD1 BIRC2 BIRC6 BMI1 BRD2 CALM2 CCNE2 CDK6 CPSF2 CSK ERBB3 EXT1 FAM3C FYN GNA13 GOLPH3 HDAC7 HNRNPA2B1 LSM3 MAPRE2 MED13L MKLN1 MRPS25 NONO NSA2 NUP58 PCBP2 PIAS1 PLEKHB2 PSMA2 PTMA PTP4A2 RAB5A RAB6A REV3L RIF1 RNF13 RPL7A RPS6KA1 SCFD1 SDCBP SLC25A5 SLC38A2 SMARCA2 SORL1 SRSF1 SSBP2 TIA1 TMSB4X TRAM1 UBE2D3 UBE3A UGP2 USP9X UTRN XBP1 ZFR

Column: 1471-2164-8-419-S1.xls-Sheet1-Unnamed_23
Genes (28): CD58 CYB5B DNAJC3 EIF2S2 EIF3E GRB2 HIF1A HIPK2 ITGA4 LCP1 NME1 NUCB2 NUP133 PSMB1 RAP2A RHOBTB3 RO60 RPL6 RRP1B SPAG9 SRSF3 TASOR2 TCF12 TM9SF3 TMED7 TOP1 WIPF1 ZMYND8

Column: 1471-2164-8-419-S2.xls-Sheet1-Overlap_between_DHX9_p68_169
Caption: similar coexpression analysis was separately performed for DHX9. Surprisingly, not only were p68 and p7**2**  Additional file 2DHX9 coexpressed genes and overlaps with p68(DDX5) and p72(DDX17). Table of DHX9 Oncomine meta-analysis for coexpressed genes. Frequency cutoff of 3 multi-array studies. Overlap with p68 and p72 individual coexpression gene lists is shown, as is the overlap with the p68:p72 common gene list  Click here for file
Genes (68): ACIN1 ACLY ACTG2 AGO2 ALDOA ANXA7 APLP2 ARFGEF2 ARID4B ARPC4 ATP6V1A ATXN2 BIRC2 BUB3 CALR CANX CAPZA1 CAPZB CD164 CDC40 CDV3 CNIH1 COX7A2L CPSF2 CS CSNK1A1 CUL4B DDOST DDX17 DDX3X DDX5 DHX9 DLG1 DNAJC3 EIF1AX EIF3A EIF3I EIF4A1 ELF1 ELK3 ENO1 ERBIN FBXO21 FBXW11 FH FKBP8 FNBP4 FXR1 G3BP1 GDI2 GLO1 GLUD1 GNAS GNB1 GUK1 H2AZ2 HDLBP HIPK2 HIPK3 HMGB1 HNRNPA2B1 HNRNPC HNRNPD HNRNPH1 HNRNPK LSM14A PRPF40A SNRNP200

Column: 1471-2164-8-419-S2.xls-Sheet1-Unnamed_18
Genes (67): AFDN BLOC1S6 CDC50A HACD3 HNRNPU IDI1 ILF3 KBTBD2 KIF5B LITAF MAP3K7 MAPRE1 MATR3 MBNL1 MKLN1 MTMR6 NOLC1 NUCKS1 NUP133 PAK2 PAPOLA PCYOX1 PGK1 PHB1 PIK3R1 PLEKHB2 PNRC2 PPP1CA PPP1CC PRKAR1A PRP4K PRPF8 PSAP PTMA PTPN11 RAB11B RAB14 RAB1A RAB5A RAB6A RAD21 RB1 RBBP4 RBL2 RYBP SCAF11 SEC61A1 SERINC3 SFPQ SHC1 SLA SLC25A5 SMARCA2 SPG7 SRP72 SRSF9 SSR1 SUCLA2 SYPL1 TAB2 TAPBP TFDP1 TGOLN2 THAP12 TMED10 TNPO1 WASHC4

Column: 1471-2164-8-419-S2.xls-Sheet1-Unnamed_19
Genes (17): CNBP TMX1 TRAM1 TTC17 UBE2J1 USP9X UTRN VPS35 XPO7 YIF1A YKT6 YWHAB YWHAZ YY1 ZFR ZNF207 ZNF24

Column: 1471-2164-8-419-S2.xls-Sheet1-Overlap_DHX9_p72_60
Genes (58): ALDOA ATXN2 AZIN1 BIRC2 CDV3 CNIH1 CPSF2 CSNK1A1 CTBP1 DDX5 DHX9 DNAJC3 EIF1AX EIF5 EXOC7 FNBP4 GDI2 GLO1 GNAS HDAC7 HIPK2 HMGN4 HNRNPA2B1 HNRNPH1 HNRNPU IDI1 IPO7 LSM14A MBNL1 MKLN1 NONO NUP133 NUP58 PAPOLA PIK3R1 PLEKHB2 PRKAR1A PTMA RAB14 RAB5A RAB6A SFPQ SLC25A5 SMARCA2 SORL1 SRSF1 SRSF3 TAB2 TM9SF2 TMED10 TNPO1 TRAM1 TTC3 UBE2J1 UBR5 USP9X UTRN ZFR

Column: 1471-2164-8-419.nxml--Gene
Caption: While p68 and p7**2**  p68 and p72 frequency analysis of non-overlapping hits (all over 30% and selected below 30%)GeneFXR1HNRPKNAP1L1JMJD1CSFRS11MAPRE1ACTG2PTPN11JAK1ARF3ANXA7COX7A2LC6orf55LAPTM4AZNF9TDE1SYPLNUCKSELK3THRAP1RBBP4ERBPRARAHDAC2SNRPBTAPBPCALRCANXRAB1ARAB11BUCHL1PSMA2PRKWNK1SUMO2CDC42CDC40CDC10LITAFEIF3S10p72 selected genes with no p68 overlapTTC3HMGN4CTBP1MTA1HDAC7ANONOSFRS3MAP2K3ERBB3CSKCALM2RPS6RPS15AMRPS6PABPC1EIF5EDDARPC3WSB1GARNL1?-Genes with unknown function. Genes with > 30% frequency overlap are in bold.
Genes (83): ABI2 ACTB ALDOA ANKRD17 ARPC3 ATXN2 BIRC2 BIRC6 BMI1 CCNE2 CDK6 CDV3 CNIH1 CPSF2 CSNK1A1 CYB5B DDX17 DDX5 DHX9 DNAJC3 EDEM1 EIF1AX EIF3E FNBP4 GDI2 GLO1 GNAS HIF1A HIPK2 HNRNPA2B1 HNRNPH1 HNRNPU IDI1 ILF3 LSM14A LUC7L3 MAPRE2 MBNL1 MED13L MKLN1 N4BP2L2 NUP133 PAPOLA PCBP2 PIAS1 PIK3R1 PLEKHB2 PNISR PNN PRKAR1A PSMA2 PTMA PUM2 RAB14 RAB5A RAB6A RAP2A RHOBTB3 RORA SDCBP SEPTIN2 SF1 SFPQ SLC25A5 SLC38A2 SMARCA2 SRSF5 TAB2 TIA1 TM9SF3 TMED10 TMED7 TNPO1 TRA2A TRAM1 UBE2J1 UBE3A USP9X UTRN WIPF1 XBP1 XPO1 ZFR

Column: 1471-2164-8-419.nxml--p68_selected_genes_with_no_p72_overlap
Genes (59): ACTG2 ANXA7 ARF3 ARPC3 CALM2 CALR CANX CDC40 CDC42 CNBP COX7A2L CSK CTBP1 DNTTIP2 EIF3A EIF5 ELK3 ERBB3 FXR1 HDAC2 HDAC7 HMGN4 HNRNPK JAK1 JMJD1C LAPTM4A LITAF MAP2K3 MAPRE1 MED13 MRPS6 MTA1 NAP1L1 NONO NUCKS1 PABPC1 PSMA2 PTPN11 RAB11B RAB1A RALGAPA1 RARA RBBP4 RPS15A RPS6 SEPTIN7 SERINC3 SNRPB SRSF11 SRSF3 SUMO2 SYPL1 TAPBP TTC3 UBR5 UCHL1 VTA1 WNK1 WSB1
